Gene lists read by software from the paper's tables and supplementary files (Rummagene). Names were converted to human gene symbols, whatever the organism studied; row order is not kept.

Genes (51): SESN1, TUBB6, ST6GALNAC5, NR1D2, ALDH1A3, FOXD3, FKBP5, GLIPR2, SNAI2, GPR183, COL6A1, CEP85, FN1, ARHGAP25, NFKBIA, LRRC15, CISH, TM4SF18, CIART, GNG2, STC2, CHAC1, MYOC, PLK2, LIPG, GLUL, ARHGAP40, SLC16A7, PFKFB3, PIK3R6, GLDN, COL6A3, KLF9, PIK3R3, COQ10B, FGF16, HOMER3, SOX10, CEBPD, BMAL1, DIRAS2, CNTNAP1, PER3, ZNFX1, REM1, HEBP1, ENTPD2, MYO1A, IGF2BP3, FSCN1, NES
Column: pone.0173824.s006.xlsx-4W_vs_12W-Gene_symbol
Caption: 16 weeks of age, and 633 DEGs between 12 and 16 weeks of age (**S3 Table**)  Detailed information on DEGs in the three comparisons of 4W vs. 12W, 4W vs.16W and 12W vs. 16W.(XLSX)  Click here for additional data file

Genes (618): TWF1, LAPTM4B, ZDHHC6, SLC7A2, CAVIN4, SLC1A6, AGL, PTN, BCHE, PCBD2, FHL2, PTGER3, PFKFB4, PHKG1, MYOD1, RHOU, SH3BGR, NT5M, ADAMTSL2, SYNPO2, MBOAT2, ALCAM, LIMCH1, FHL1, SMYD2, SNX22, EPB41L1, ABCB6, NTNG2, CYB5R3, ITGB1BP2, ADSS1, SEC14L5, GNG11, CRELD1, COQ8A, GSTO1, CORO6, SLC44A3, CLCN1, QSOX1, DUSP16, CDS2, PAQR7, UACA, ESR1, PTCHD1, TPM3, MYO18B, ASB15, ME1, DRC7, EMID1, TIPE3, MGMT, CD38, MPP2, PAK6, DNAJB5, LACTBL1, LIMS1, LDLRAD4, EYA4, CCDC57, SLC4A1, MEF2B, CEP170B, BCO1, TENT5B, MAFA, TRIAP1, SYNJ2, CYB5R2, ATP1B4, BMF, KCND2, STYK1, ACSBG2, GJA4, COQ10B, KDM1B, TEKT1, YPEL2, MGAT4B, OPTN, PLIN4, BARX2, FAM20A, GSTK1, PARP9, FKBP5, MYH7B, DPP10, SH2D3C, HHATL, GAREM1, DYNLL2, NUBPL, SESN1, MCM10, SLC27A1, SLC38A4, TCEA3, ETFA, DNMT3A, GPRC5B, BPGM, E2F7, SPECC1, B3GNT5, MAST4, ROR1, FAM8A1, MORN3, CSRP3, ATP2B1, USP13, TCAP, PRKAR2B, OIT3, ALAS1, VOPP1, SS18L1, PLIN1, EFHC1, DDT, AFAP1, ATP2A2, PNPLA3, UNC5A, RAPH1, HSPB1, PHKA1, GABRA1, FGF16, RNPEPL1, TMEM178B, FBXO8, LONP2, UBASH3B, MICAL2, TNNI1, MIMS2, NSMF, WLS, PLA2G4A, MINPP1, SLN, CPM, HMCN1, TRAF1, COL25A1, HSPB7, GREM2, CCDC3, TMEM233, LSM11, MLF1, NRBF2, RGS16, DNAJB1, MYOZ3, MGAM, MYOT, MORN4, MAPK9, FREM3, HOXC8, LNPEP, YWHAH, ABHD12B, DLG2, CISH, REEP1, KDM3A, PDLIM1, CIDEC, CA3, BCAT1, POPDC3, FREM2, SLC6A6, SGPP1, SEMA6D, STEAP3, TOM1, ACKR5, ABLIM3, CIART, MYL10, PITX1, BACH2, FAM181B, LMCD1, MYOM2, ATP1A2, DTNA, ZNF628, NPY4R2, LMOD2, LIPG, PHYH, WDR1, IL6R, PITPNM1, SLC19A2, OLFM1, SPEG, DYNC1LI1, CARNS1, DNAJB4, PPARG, HECW2, AGTPBP1, HOPX, VAPA, SLC1A2, IQUB, KCNJ14, RPL3L, GPD1L, MYPN, PARP3, TNNC2, PRR33, BTG2, CDO1, GRAMD2B, TP63, SORCS3, KCNT1, DNAJB6, MYL3, LOXL4, MYO1D, GTF2IRD1, TESK2, FSD2, ANK1, CLIC4, KCNK9, PFKM, CFAP36, ALPK2, MYLK3, SHE, GLRX, BPIFB2, GATM, CILP, PRR5, TMCC3, SEH1L, SLC12A9, SLC12A5, HHIPL1, MAP2K3, TMEM245, PGM2L1, PDE10A, FAHD1, RASL12, FDXACB1, LRRC75A, VAMP2, RILPL1, FHIT, SFT2D3, CHORDC1, HOXA13, DERA, NUDT8, PLN, PPP1R3C, MYBPC2, PLA2G15, BAG3, ALDOB, MAP1A, MB, GSTT1, CRYBA1, TUBB4B, LANCL3, MYH10, MYOC, ARFGEF3, ACSM5, PALMD, GLS, ATG9A, GABRD, PRKCQ, EPHA8, PM20D2, SORBS1, EZR, PLOD2, ROGDI, HSPA12B, SLCO3A1, AK1, FBP2, BLVRA, THRSP, COL4A5, KLHDC4, SUSD4, IL13RA2, PNMT, GPD2, IRS1, KLHL42, ODC1, ABLIM1, MSRB3, TNFAIP3, OASL, PER2, GKAP1, CRKL, SIK2, ZNF385D, MAPK8IP1, NLN, SLC60A2, C1QTNF3, VPS72, CHRNA1, MOCS1, MRPS6, CRYM, RIPK3, SERPINB6, SRD5A2, LAD1, HSPA2, FANCI, PPIG, ANO8, SPTBN1, MYOM3, EDN3, SAT1, LAMB1, TLCD4, SEPTIN8, PCBP2, PLXNA4, TPM1, CDH4, MAMDC2, CD164L2, SLC44A1, MYL1, FIGNL2, MYOZ2, NR1D1, CECR2, APOBEC2, YDJC, SRBD1, HEXIM1, GSTA4, IGF2BP1, MOGAT1, CEBPD, SMYD1, DPYSL3, RPLP1, INCENP, COL13A1, SUOX, ACSM4, CHAC1, DUSP29, HOXB9, GPX1, HERC3, CRHR2, MEPE, PHKB, RBP7, PIPOX, FABP3, NMUR1, PDZRN3, FGF12, TOM1L1, GAMT, MPP7, SLC37A4, GIPC2, PTDSS2, CCDC47, CRTAC1, CNN1, DGKH, ALDH1A3, DEK, ATP2A1, ADSL, DIRAS2, GCGR, CD82, DYNLL1, CA4, IMPG2, CTDSP1, FKTN, CDC42EP4, GLUL, KCNJ12, WFIKKN2, TRMT61A, KCNJ8, SERPINF2, NR1D2, HSPB8, BAG2, TMEM120A, HSPB2, STC2, KCNJ5, CLMN, MCTP1, AGBL4, BTBD1, AUH, GRB14, IL1RAPL2, DHRS7C, SYNPO2L, CLDN5, SPATA4, PITPNM3, HSPH1, SOBP, ABLIM2, SULT4A1, TAF6, KLHL40, TAFA2, DPP8, S100A1, SIM2, MAP1B, HOMER2, MYOM1, DNAJA4, TUBB6, MTMR9, CBS, ATL2, NLGN4X, LIMD1, TNNC1, LHX6, ANKRD2, ATP1A1, PFN2, NRP2, KCNIP1, EIF4EBP1, SCN5A, HAND2, FOXG1, MYLK2, IL18, CNTFR, PLA2R1, ZNF106, BTF3, REM1, M1AP, IGFBP3, SNTA1, KLHL30, PCDH1, UPP2, GAPDH, HOXC9, FUBP1, RAMP1, FGF13, TPP2, KATNB1, TBX3, STAT1, UBTD1, KAZALD1, DUS4L, TMEM38A, PPP3CA, UCP3, RSPO3, LNPK, ZNF385B, KLHL21, CEP350, ABCA5, CAMKK2, VIPR2, MUSK, MAST2, PDE9A, SEMA3F, TFPI, CPEB2, TTC9, TECRL, DCXR, MIEF2, IGF2BP2, CISD3, CACNG1, ADAM22, FZD9, FSBP, MAF, LDHA, ABCC9, EPDR1, UNC13A, ARRDC2, PGM1, RGS8, NREP, FOXO3, SRPX, VASH2, TMOD1, ANGPT2, ZNF385C, ACVR1C, ABAT, SCN4A, KCNQ1, ANKRD9, GALNT11, TLE5, ME3, NTMT2, USP2, KLHL38, CRISPLD2, DMP1, MYLK4, GPCPD1, MICAL3, TNNI3K, LDB3, AQP9, WWP1, CERCAM, TMEM121, ASPA, TOR4A, CDKN1A, FNDC5, SSTR2, KCNF1, PDE7A, NCAM1, WNT2B, CRYAB, LGALSL, MICU1, KLF9, MLLT11, PKM, NRF1, ABHD2, IGF2BP3, HSF2, KCNC1, TMPO, NGEF, ATP1B1, KLHL34, HIPK2, CCSAP, AQP4, KMO, ALKBH4, SCN2B, SOCS2, FABP4, NIPSNAP3A, PALD1, HPGD, SHF, RAPSN, FSD1L, PPP1R3A, DNAJC1, PVALB, NFKBIZ, ROR2, CLU, ASB14, TPI1, TCF15, HSPA4, HPS1, SLC2A1, DCBLD1, SCG5, RCAN2, DOK5, PDK1, GRAMD1B, FOXD3, SLC35G1, RBM24, PGM5, PROKR2, CPE
Column: pone.0173824.s006.xlsx-4W_vs_16W-Gene_symbol

Genes (551): RGS16, GPRC5B, BMF, COL28A1, PDLIM1, TTYH3, ABLIM2, UCP3, RAI14, TMEM178B, MYL3, MYOF, MINPP1, NFKBIZ, PPP1R3D, FUBP1, PFKFB3, PALD1, NTNG2, TNNC1, PITPNM1, KIAA1958, CERCAM, TAL2, NRCAM, CHST3, CPM, NECAB2, FGF16, NT5C1A, MYOD1, NEURL1B, PTCHD1, BLNK, RPL3L, CIB2, VASH2, MAP1A, CELF2, LAD1, VIT, MYOZ2, SOX13, IQUB, CAPN3, SAPCD2, THRSP, ASB14, CACNG1, TAF6, GPR160, SORCS3, GFRA4, DPP8, ULK2, TAGAP, ATP2B1, PCYOX1, NDNF, TOR4A, KATNB1, PPP3CA, PDE10A, CCNJL, HOMER2, PLP1, TMEM233, MYPN, JPH2, SCN4A, ATP1B4, GJC2, KCNC1, PLS3, ESM1, RILPL1, DBI, ME1, COL13A1, RHOU, DMP1, MYOM3, SLN, TRAF1, ANKRD2, FAM181B, HEBP2, PLN, GK, XPA, TENT5C, COL4A1, DPP10, EN1, FSD1L, ANKRD33B, PLCB1, FREM2, ABLIM3, GLS, ABCA5, CNTFR, FBXL2, CIT, CLMN, MAST4, ESRRG, SLC2A1, GANC, PLEKHG5, LIMS1, CFAP36, HSF2, PGM1, CRYAB, DNAJB4, NXNL2, TOM1L1, LMOD2, AK1, PFKM, KCNB2, CRTAC1, PIPOX, CDH5, CSRP3, RBM24, MTMR2, HPS1, PDK1, DLK1, SEH1L, OSBP2, ATP2A2, TXNDC5, AGL, MAP3K7, COA3, CRYBA1, DUSP16, ADAM22, SOD1, PM20D2, CNKSR3, COL25A1, MYOM1, TWF1, SEMA3F, KCNIP1, GPR183, PHKG1, NRP2, DOK5, KCNC2, EN2, ZNF703, KLHDC8A, ABHD2, CD34, GAREM1, SCN5A, LDHB, HAND2, ADSL, NLGN4X, P3H2, TAFA2, HPD, MYL10, FGF13, BPGM, ETS1, FHOD3, SPECC1, FKTN, PFKFB4, DECR1, CEP170B, UACA, PDZRN3, SLC41A3, MYLK4, JPH3, MAF, CBS, MYBPC2, CFAP100, DYNLL1, WLS, GAPDH, MTNR1B, GPD2, TP63, KIF13B, SLC38A4, LDHA, KMO, PDE7A, VOPP1, SIX2, YWHAH, TMPO, BTF3, BAG2, ABLIM1, GPC4, IER5L, MYOZ3, NREP, NSMF, TMEM38A, ETV5, SULT4A1, M1AP, CA4, TNNI2, CCDC180, CLDN5, SLC1A2, SNTA1, PALMD, KCND2, FHIT, NTMT2, MPP7, UBE2B, PTN, EVA1B, CDC42EP4, BPIFB2, DGKG, STEAP3, GRAMD2B, SPRY4, MOCS1, CDH19, HLX, FANCI, TNNT3, SRGAP1, CEBPB, ALKBH4, CORO6, GREM2, SRBD1, KAT2B, TEKT1, FNDC5, TPM1, ACSM5, PITX1, CANX, SORBS1, GSTK1, ANGPT2, UBASH3B, PGAM1, CLCN1, MORN3, ANO8, SEC14L5, TMCC3, EMB, RAMP1, FBXO32, BDH1, SLC12A5, BNIP3, IMPG2, ZBTB47, ALPK2, MYLK3, SIK2, RSPO3, MYOT, DNMT3A, BTG2, DRC7, FAHD1, CAMKK2, ENDOD1, KCNK9, KLHL34, HSPB1, STAU1, GPRC6A, PHACTR2, IPO5, LGALSL, MLLT11, PHTF2, ARHGEF4, CA3, CD93, HIPK2, CDS2, REEP1, INCENP, CCDC47, MBOAT2, MYOM2, SYNPO2L, TECRL, TM4SF18, FAM13B, MEF2B, PROX1, DYNLT5, AMY1A, CECR2, PKM, LHX6, LPAR6, USP46, GABRD, HERC3, PPP1R14C, SPEG, SLC7A2, ZNF385B, LINGO1, FABP3, LOXL4, FGF2, AFAP1, UGT8, FN1, PRR33, CHRNA1, PCBP2, BDKRB1, AS3MT, TM6SF1, FHL2, MAFA, RASL12, IGFBP3, CYB5R3, CNN1, UNC13A, CLEC3B, PLA2G4A, FBP2, FSBP, SNX22, ST8SIA2, TMEM121, SRD5A2, STMN1, MPPED1, MPP2, EFHC1, KLHL41, GJA4, ST6GALNAC6, HSPA12B, PGK1, PTGER3, SPATA4, WNT2B, ST6GALNAC5, DUSP29, DBNDD2, OTUD1, KCNT1, AMPD1, ANKH, DNAJA4, ATP2A1, KCNK10, IGF2BP1, AQP4, PCYT1B, KCNJ12, STYK1, MYOZ1, GSTT1, ASB5, PGM2L1, DGKH, SCG5, ACSM4, DNAJB5, NANOS1, PROKR2, GMEB2, MCM10, GAMT, SCN2B, GPI, SLIT1, STK17A, EPB41L1, GDPD5, SHF, LIMCH1, KCNJ5, PLIN1, ROR1, MUSK, LDB3, FIGNL2, PCDH1, OPTN, LIMD1, FOXD2, MYL1, SMTNL2, HSPH1, AUH, NT5DC1, CA2, BCHE, ITGB6, EPHA8, IL18, ABCC9, PLXNA4, FGF12, AQP9, FBXO8, ZNF385D, FREM3, CDC14B, MYO1B, THSD1, NIPSNAP3A, PGM5, GRIN2C, MYO1A, CRYM, CIDEC, GNG11, PHKA1, LONP2, PPP2CA, TOGARAM2, USP13, GNG2, RCAN2, SLC60A2, RNPEPL1, BLVRA, MSRB3, CFL2, ADAMTS7, KIAA1191, SUSD4, PRODH, GPD1L, SOX10, CETP, IL6R, ARHGEF37, PCDH19, ZBTB16, SYPL2, DPYSL3, MRPS6, NAP1L1, PRKAG3, PLIN4, MAPK9, GPT2, CEP162, GLO1, TMEM245, TLCD4, MAP1B, MLF1, MYH7B, B3GNT5, CCSAP, NMUR1, AADACL2, HOXB9, BAG3, PHKB, TNNC2, FOXO3, SYNJ2, SGPP1, EOGT, ADSS1, NXN, ANK1, ADAM23, LANCL2, TMOD1, BTBD1, CHORDC1, SMYD2, TPM3, CHRNG, SMC2, RGS8, HSPB2, NRF1, UNC5A, SMYD1, CHL1, HECW2, GLDN, TNNI1, TPI1, NEMP2, DNAJB6, KCNF1, TNNI3K, HSPB7, TUBGCP6, IGFBP5, ASPA, LMCD1, AFAP1L1, CRISPLD2, PLPP7, UTS2R, EGFL6, ATMIN, NMNAT3, PTDSS2, HMCN1, CRHR2, SNCA, DNAJC1, CARNS1, LPAR4, PNMT, TNFAIP3, SLCO3A1, PARP9, ETFA, DUSP1, WDR1, PFN2, MICAL3, NCAM1, KLHL21, MYL12A, PRDM4, VAMP2, IGFBP7, MYH10, KLHL30, SPTBN1, APLN, CLU, DDT, GLRX, SIPA1L2
Column: pone.0173824.s006.xlsx-12W_vs_16W-Gene_symbol

Genes (11): TBP, COL6A1, FGF13, PIK3R3, CFL2, MYL10, COL6A3, FN1, MYL12A, FGF16, YWHAZ
Column: pone.0173824.s004.xlsx-Sheet1-Gene
Caption: California, United States, covering different exons in order to assure the amplification of the cDNA(**S1 Table**)  Primers used for the validation of DEGs by qRT-PCR.(XLSX)  Click here for additional data file

Genes (66): LANCL3, TMEM233, SLC1A6, TMEM121, SS18L1, PVALB, TMEM178B, LOXL4, SSTR2, HMCN1, CRYBA1, M1AP, ROR2, TAFA2, CIDEC, EPHA8, ASPA, ESR1, IL13RA2, VAMP2, DPP10, KCNQ1, DLG2, DMP1, MAP1B, SPATA4, PDE9A, GABRA1, STYK1, MAF, HOXC8, FIGNL2, E2F7, NPY4R2, NLGN4X, MCM10, MOGAT1, WFIKKN2, GSTA4, LACTBL1, GREM2, DIRAS2, INCENP, MEPE, SERPINF2, GRB14, NTMT2, BPIFB2, FANCI, IGF2BP3, PIPOX, GABRD, KMO, NGEF, UNC13A, ARFGEF3, UPP2, RIPK3, EFHC1, ACSM4, NR1D1, CCDC57, ACVR1C, PAK6, IL1RAPL2, GCGR
Column: pone.0173824.s007.xlsx-4W_vs_16W-Gene_symbol
Caption: the comparisons of 4W vs. 12W, 4W vs. 16W, and 12W vs. 16W, respectively (**S4 Table**)  DEGs that were uniquely expressed in one of the two groups in each comparisons.The zero besemean value is regarded as no expression in the samples.(XLSX)  Click here for additional data file

Genes (62): MCM10, CHL1, NMUR1, DYNLT5, NLGN4X, KCNK10, TMEM121, INCENP, KMO, GPR183, TOGARAM2, CCNJL, MPP2, VAMP2, TMEM233, NECAB2, CRYBA1, ASPA, GPRC6A, NXNL2, GREM2, ANKRD33B, NDNF, PCYT1B, ADAMTS7, COL25A1, KCND2, VIT, CCDC180, ITGB6, GFRA4, M1AP, DPP10, PIPOX, CDH19, EFHC1, EPHA8, FANCI, ST6GALNAC5, KCNIP1, UNC13A, HMCN1, SOX13, NANOS1, DMP1, SORCS3, STYK1, CIB2, SAPCD2, ACSM4, FIGNL2, CIT, BPIFB2, KCNB2, MAF, AADACL2, CFAP100, NTMT2, SPATA4, GPR160, GABRD, TAFA2
Column: pone.0173824.s007.xlsx-12W_vs_16W-Gene_symbol

Paper: PMC5349469
